Paper: PMC13551052
Source: Rummagene, which extracts columns of genes from supplementary tables. Genes are given as human symbols even where the study used another organism, and not in the table's order.

Column: DataSheet4.csv--gene
Genes (11): CA9, CDC25A, CDC25B, FDPS, IDO1, MMP9, PKM, SRC, TDO2, TRPA1, TRPM8

Column: DataSheet1.csv--gene
Genes (14): CD8A, CD8B, CXCL10, CXCL11, CXCL9, FOXP3, GZMB, HAVCR2, IDO1, IFNG, NKG7, PDCD1, PRF1, TDO2
